Gene lists read by software from the paper's tables and supplementary files (Rummagene). Names were converted to human gene symbols, whatever the organism studied; row order is not kept.

Genes (26): PRDM8, FLT1, CAST, GREM1, RAB6A, PLEKHG5, CCDC69, SEMA5A, CLDN1, TMEM50B, RNF144B, IQGAP2, CRYZ, EIF5, COL5A1, CARMIL1, SYNJ2, MACROD2, LRRFIP1, GIPR, EGR1, UPK3B, IGFBP1, MPHOSPH6, ADA2, PRKD3
Column: supp_gr.209759.116_Supplemental_Table_S18.xlsx-iASE-genename; supp_gr.209759.116_Supplemental_Table_S18.xlsx-iASE-ensg

Genes (103): CRYZ, TMEM161B, PTPRJ, RNF213, PARP4, TUBB1, EIF5, F5, TRIP4, LRRFIP1, IFT172, SYNJ2, TARBP1, AKAP13, DPYD, SLC25A12, VPS54, PBRM1, WDR11, YPEL2, PDE4DIP, NUP153, SMARCA2, MACROD2, COL5A1, PNPT1, PAMR1, CAST, DMTF1, PTGR1, ADAMTS2, BANP, ADA2, STING1, CYP20A1, ACTN1, NAV2, NCK1, FBN2, RAB6A, PCNX1, IGFBP1, ZER1, SBNO1, PLEKHG5, ATP9A, AKAP11, ERAP1, SMG6, DNAJB9, TMEM50B, PRDM8, CARMIL1, CWC27, SAMM50, RAB4A, PPP3CA, SUGP1, S100B, UPK3B, WWTR1, GREM1, RIDA, VPS4B, PHACTR1, NCOR2, SNX19, PRKD3, FLT1, DAPK1, SRPRB, ULK4, BAG3, FOCAD, ACE, DDX55, RNF144B, SEMA5A, SETD1B, TP53INP1, CCDC69, CTDP1, RBPJ, CLDN1, CDC42BPA, UBXN2B, CERT1, RAB29, COL8A1, SCRN1, CCDC77, SIK3, IQGAP2, LAMP3, EGR1, GIPR, PWP1, UQCC5, MPHOSPH6, STXBP3, GOSR2, SORL1, CHD2
Column: supp_gr.209759.116_Supplemental_Table_S18.xlsx-togetherFinal-Gene_Symbol; supp_gr.209759.116_Supplemental_Table_S18.xlsx-togetherFinal-ENSG_ID

Paper: PMC5131815
